Paper: PMC6065340
Gene lists read by software from the paper's tables and supplementary files (Rummagene). Names were converted to human gene symbols, whatever the organism studied; row order is not kept.

Column: ECE3-8-6972.nxml--Gene
Caption: The gene components were very loosely juxtaposed with 134/4**2**  AT/CG skews in the mitochondrial protein‐coding genes (PCGs), 2 rRNA genes, CR and the entire mitochondrial genome from three Nanorana species (Nanorana parkeri, Nanorana ventripunctata, and Nanorana pleskei). The bold values indicated significant differences between the 3 speciesN. parkeriND1ND2ND3ND4ND4LND5ND6COX1COX2COX3ATP6ATP8Cytb12S rRNA16S rRNACR13PCGOverall
Genes (12): MT-CO3, MT-ND2, MT-ND4, MT-ATP8, MT-ND6, MT-CO1, MT-ND3, MT-ND1, MT-CO2, MT-ND4L, MT-ND5, MT-ATP6
